Paper: PMC12801512
Source: Rummagene, which extracts columns of genes from supplementary tables. Genes are given as human symbols even where the study used another organism, and not in the table's order.

Column: 13287_2025_4817_MOESM3_ESM.xlsx-Sheet1-TAF15
Genes (72): LIG4 MLH1 RAD23B MCM3 PRIM2 HMGB1 POLK FANCA SEM1 RFC3 POLN DNA2 POLE2 RBX1 APEX1 RMI2 REV3L BARD1 MUS81 RFC1 FANCD2 LIG3 TOP3B CUL4A ERCC3 MCM7 XPC CENPX MNAT1 XRCC6 MRE11 ATM POLA1 PRKDC PARP1 BABAM2 ERCC1 SLX1A XRCC3 MCM6 RAD54L RFC4 UBE2T MCM4 PARP4 RAD50 SSBP1 XRCC5 FANCB FANCL DDB1 POLD2 DDB2 MPG LIG1 BRIP1 MSH6 POLE CCNH BRCC3 UIMC1 PCNA REV1 NEIL3 HES1 MCM5 EXO1 USP1 XRCC2 EME1 NBN GTF2H1
